Paper: PMC12613688
Source: Rummagene, which extracts columns of genes from supplementary tables. Genes are given as human symbols even where the study used another organism, and not in the table's order.

Column: 12864_2025_Article_12245.nxml-Table_1-Gene_symbol
Genes (33): AHSG, ALB, APOA1, APOA2, APOA4, AXIN2, C4BPA, EP300, F10, FBN1, FETUB, FGF5, FLNA, GIT2, GLI2, HBB, HP, IHH, ITGA1, ITGA4, ITGB3, JCHAIN, KAT6A, KMT2B, NIPBL, SCARB1, SERPINA1, SETD1B, SETD2, SMARCA4, SOX9, USP34, VPS45

Column: 12864_2025_12245_MOESM1_ESM.docx-0-Gene_symbol
Genes (186): AAR2, ACOXL, ADAM17, AGAP2, AHNAK2, ALPK1, AMOTL1, AMOTL2, ANKS3, ANO8, AP2A1, APBB1, AQP1, ARFGEF1, ARFGEF2, ARMC3, ATAD2B, ATP2A3, B3GNT8, BRIP1, CCAR2, CCDC138, CCDC25, CCNI, CCT8L2, CDC42SE1, CDCP1, CDH24, CENPT, CEP131, CHD4, CHRNA10, CIMAP1A, CLOCK, CNOT6L, CNTFR, COG1, CREB5, CYP4B1, DAAM1, DCAF6, DDR2, DGCR8, DGKB, DHX57, DNAI7, DNAJC25, DSG2, DYNC2H1, EXOC8, FAM241B, FGF23, FGF5, FLAD1, FRMD4A, FSD1, FSD2, FZD3, GAPVD1, GGTA1, GOT1L1, GRM1, GRM5, GSDME, GSTO1, GTPBP2, HEY2, HINT3, HSF4, HSPA1A, HTRA1, IGSF1, IHH, IL2RB, IMPA2, IRS1, IRX6, ITGA1, ITGA4, KCNC3, KIAA0232, KIF18A, KIF20B, KLHL38, KRT3, LAD1, LGI4, LMBRD2, LRRIQ1, LVRN, MACC1, MAGED2, MATN2, MCM3AP, MCM8, MED26, MEI1, MYH2, MYH3, MYO18B, MYOM1, NAA25, NASP, NBR1, NCSTN, NDC80, NEBL, NFASC, NFKB2, NIN, NRN1L, NUP133, NUP62, OGFRL1, OR10R2, OR14J1, OR52R1, P4HA2, PARN, PDE6A, PHF8, PHLPP2, PLCH1, PLEKHG3, PLXDC2, PNPLA8, POF1B, PRCP, PRRC2A, PSMG3, PTPN14, PTPRS, RAB11FIP1, RBM46, RBMX, RFX3, RGS19, ROR2, RTL1, RWDD1, SCARB1, SCYL2, SFSWAP, SHROOM1, SIAE, SLC10A2, SLC12A1, SLC16A1, SLC24A4, SLC25A12, SLC4A5, SLC7A8, SLCO1C1, SMG6, SORCS3, SOX9, SPI1, SSX2IP, ST8SIA1, SV2B, SYNPO2L, TARP, TDRD6, TEPSIN, TEX47, TKTL1, TMC4, TMEM171, TMEM268, TRANK1, TRIM29, TRIM42, TRPS1, TSHZ1, TSPAN15, UBR1, UROS, USP16, UTP25, VPS11, VPS45, VPS50, ZAP70, ZBTB2, ZMYM6, ZNF805

Column: 12864_2025_12245_MOESM2_ESM.docx-0-Gene_symbol
Genes (132): ACTA1, ADGRV1, AHCTF1, AHSG, ALB, ANO5, ANO6, AOX1, APOA1, APOA2, APOA4, APPBP2, ARID1A, AXIN2, BIN2, C4BPA, CABIN1, CCDC188, CCT6B, CORIN, CRNKL1, CRTC3, CXXC5, DACH1, DDHD1, DIP2C, EEA1, EEPD1, EHBP1L1, EHMT1, EIF4G3, EP300, EPS8L1, ERCC6, F10, FAM186B, FBN1, FETUB, FHAD1, FLNA, FTO, GIT2, GLI2, GOT2, GRM8, GUCY2D, H2AC4, H4C16, HAPLN1, HBB, HIRA, HNF1B, HP, HSPG2, ITGAX, ITGB3, ITIH2, ITPR2, JCHAIN, KAT6A, KIF21A, KIF24, KIF26A, KMT2B, KMT2C, LRFN2, LRRC59, LURAP1, MAST2, MDN1, MED12, MIDN, MMP25, MON2, MRE11, NAV2, NIPBL, NOXO1, NPAT, NR0B1, NR2F1, NRIP1, NUP188, OLIG3, PCDH12, PDHX, PON1, PPP1R13B, PPP4R4, PRDM11, PTPRF, PTPRZ1, RADX, RANGAP1, RNASE1, RNF17, ROBO4, RPS6KA5, RUSC2, SBF1, SCN3A, SDK2, SELENBP1, SERPINA1, SETD1B, SETD2, SH2B2, SH3BP5, SIN3B, SLC23A3, SLC4A1AP, SLC4A8, SLC9A4, SMARCA4, SPATA6, SPEG, STK36, STK4, STRN3, TMEM120A, TMEM63A, TNS2, TRIM2, TRIP12, TSPAN14, UROC1, USP34, WDR33, WIZ, ZC3H4, ZNF541, ZNRF3

Column: 12864_2025_12245_MOESM3_ESM.docx-0-Gene_symbol
Genes (13): ALB, APOA1, APOA2, APOA4, C4BPA, FBN1, FETUB, HBB, HP, ITGA1, ITGB3, KMT2B, SERPINA1

Column: 12864_2025_12245_MOESM5_ESM.xlsx-D_String_interactions-Unnamed_1
Genes (235): ACOXL, ACTA1, ADAM17, AGAP2, AHCTF1, AHSG, ALB, ALPK1, AMOTL1, AMOTL2, ANO5, ANO6, ANO8, AOX1, AP2A1, APBB1, APOA1, APOA2, APOA4, AQP1, ARFGEF1, ARFGEF2, ARID1A, ARMC3, ATAD2B, ATP2A3, AXIN2, BIN2, BRIP1, C4BPA, CABIN1, CCAR2, CCDC138, CCNI, CCT6B, CCT8L2, CENPT, CEP131, CHD4, CIMAP1A, CLOCK, CNOT6L, COG1, CREB5, CRNKL1, CYP2C18, CYP4B1, DAAM1, DACH1, DDHD1, DDR2, DGCR8, DHX57, DIP2C, DNAJC25, DSG2, DYNC2H1, EEA1, EHBP1L1, EHMT1, EP300, ERCC6, EXOC8, F10, FAM186B, FBN1, FETUB, FGF23, FGF5, FHAD1, FLAD1, FLNA, FRMD4A, FSD1, FSD2, FTO, FZD3, GAPVD1, GGTA1, GIT2, GLI2, GOT1L1, GOT2, GRM1, GRM5, GRM8, GSTO1, GTPBP2, GUCY2D, HAPLN1, HBB, HNF1B, HP, HSF4, HSPA1A, HSPG2, HTRA1, IHH, IL2RB, IMPA2, IRS1, ITGA1, ITGA4, ITGAX, ITGB3, ITIH2, ITPR2, JCHAIN, KAT6A, KCNC3, KIF18A, KIF20B, KIF21A, KIF24, KIF26A, KMT2B, KMT2C, LAD1, LMBRD2, LURAP1, LVRN, MACC1, MAGED2, MAST2, MCM3AP, MCM8, MDN1, MED12, MED26, MEI1, MON2, MRE11, MYH2, MYH3, MYO18B, NAA25, NASP, NAV2, NCSTN, NDC80, NFASC, NFKB2, NIN, NIPBL, NOXO1, NPAT, NR0B1, NR2F1, NRIP1, NUP133, NUP188, NUP62, OR7A17, P4HA2, PARN, PDE6A, PDHX, PHF8, PLCH1, PLEKHG3, PLXDC2, PNPLA8, PON1, PRCP, PRRC2A, PTPN14, PTPRF, PTPRS, PTPRZ1, RANGAP1, RBM46, RBMX, REST, RFX3, RNASE1, RNF17, ROBO4, ROR2, RPS6KA5, RTL1, RUSC2, SBF1, SCARB1, SDK2, SERPINA1, SETD1B, SETD2, SH2B2, SH3BP5, SHROOM1, SIAE, SIN3B, SLC12A1, SLC16A1, SLC24A4, SLC25A12, SLC4A8, SLC9A4, SMARCA4, SORCS3, SOX9, SPATA6, SPI1, SSX2IP, ST6GALNAC3, ST8SIA1, STK36, STK4, STRN3, SV2B, TDRD6, TKTL1, TMC4, TMEM120A, TMEM268, TMEM63A, TRIP12, TSHZ1, TSPAN14, TSPAN15, UBR1, UROS, USP16, USP34, UTP25, VPS11, VPS45, VPS50, WDR33, WIZ, ZAP70, ZBTB2, ZC3H4, ZNF541, ZNRF3
